Gene lists read by software from the paper's tables and supplementary files (Rummagene). Names were converted to human gene symbols, whatever the organism studied; row order is not kept.

Genes (10): ALDOC, APBB1, DAB2, FKBP14, NECAP1, PYGL, RPIA, TBL1X, TPST1, ZER1
Column: DM2022-3860898.nxml--Gene_name
Caption: control groups, a total of 47 DEPs were found. Compared with the control group, **2**  Downregulated protein expression in both groups (top 10)TBL1XTPST1ALDOCNECAP1APBB1PYGLDAB2RPIAFKBP14ZER1

Paper: PMC9492342
